Paper: PMC9648949
Source: Rummagene, which extracts columns of genes from supplementary tables. Genes are given as human symbols even where the study used another organism, and not in the table's order.

Column: 1678-7757-jaos-28-e20200242.nxml--Gene_ID
Caption: Applied Science, USA for primers sequences WNT2, WNT2B, WNT16, WIF1, PCDHGA10, BMP4 and GAPDH (**Table 1**)  Specific primer sequence for quantitative Polymarase Chain Reaction (qPCR)GAPDHWNT2WNT2BWNT16WIF1BMP4PCDHGA10
Genes (7): BMP4, GAPDH, PCDHGA10, WIF1, WNT16, WNT2, WNT2B
